Paper: PMC4718191
Source: Rummagene, which extracts columns of genes from supplementary tables. Genes are given as human symbols even where the study used another organism, and not in the table's order.

Column: v1.xml-Table_1-Genemutated
Genes (5): SDHC, SDHB, RET, SDHD, VHL
